Source: Rummagene, which extracts columns of genes from supplementary tables. Genes are given as human symbols even where the study used another organism, and not in the table's order.

Genes (2326): A1CF, A2ML1, A4GNT, AADACL3, AAK1, AASS, ABAT, ABCA7, ABCB11, ABCC5, ABCC6, ABCG4, ABHD10, ABHD15, ABHD2, ABHD4, ABL2, ABLIM1, ABLIM3, ABRACL, ACACB, ACAD8, ACOT9, ACOX1, ACOX3, ACP2, ACP3, ACP5, ACSL5, ACSM2A, ACSM2B, ACTC1, ACTL10, ACTR2, ACTR8, ACVR2B, ACVRL1, ADA2, ADAM28, ADAMTS15, ADAMTS2, ADAMTSL1, ADAMTSL4, ADARB1, ADAT2, ADCY7, ADCYAP1R1, ADGRE3, ADGRF4, ADGRL1, ADH6, ADIPOR2, ADK, ADPRH, AGFG2, AGK, AGMAT, AGO1, AGO2, AGO4, AGRN, AGXT2, AHCTF1, AIMP1, AK2, AK3, AK4, AK9, AKAP19, AKAP5, AKAP7, AKT1S1, AKT2, AKT3, ALDH1A2, ALDH3B1, ALDH7A1, ALG9, ALS2CL, ALX4, AMIGO1, AMOT, ANAPC16, ANGPT4, ANGPTL2, ANGPTL8, ANKFY1, ANKH, ANKRD10, ANKRD13C, ANKRD22, ANKRD46, ANKRD49, ANKRD50, ANKRD52, ANKRD53, ANKRD62, ANKRD63, ANKS1B, ANKS6, ANP32A, AOC3, AP1AR, AP1S3, AP2B1, AP5B1, APBB2, APH1A, APLNR, APOA5, APOL2, APOL3, APOL4, APOOL, APP, AQP1, AQP11, AQP2, AQP7, AR, ARAP1, ARC, ARF3, ARF5, ARF6, ARFIP1, ARGFX, ARHGAP25, ARHGAP32, ARHGAP42, ARHGAP9, ARHGEF11, ARHGEF17, ARHGEF19, ARHGEF28, ARHGEF37, ARHGEF40, ARHGEF5, ARID3B, ARL10, ARL11, ARL16, ARL17A, ARL4C, ARLN, ARMS2, ARNT, ARNT2, ARPC1A, ARPIN, ARPP21, ARRDC1, ARSB, ASAH2, ASB4, ASB7, ASH1L, ASIC1, ASXL2, ATF5, ATF6, ATF7, ATG4B, ATL3, ATP1A2, ATP1B1, ATP2B1, ATP5MC2, ATP8A2, ATRN, ATXN1L, ATXN7, AURKA, AUTS2, AVPR1A, AZIN2, B3GALT2, B3GAT1, B3GLCT, B9D2, BACE1, BACH1, BAG5, BAHD1, BAIAP2, BAK1, BANP, BARD1, BARX2, BAX, BBS4, BBX, BCAT1, BCDIN3D, BCL11A, BCL2, BCL6, BCL6B, BCL9, BCO2, BDH2, BDNF, BEAN1, BEND6, BET1L, BFAR, BHLHE22, BICC1, BICDL1, BIRC3, BKGD, BLTP2, BMF, BMP10, BMP2K, BMP8B, BMPR1B, BNC1, BNC2, BORCS5, BPNT2, BRD2, BRIP1, BRWD1, BTBD3, BTBD7, BTBD9, BTF3L4, BTG2, BTK, BTNL9, BTRC, C10orf105, C11orf21, C11orf87, C12orf43, C12orf75, C13orf42, C14orf119, C14orf132, C15orf62, C17orf75, C18orf54, C19orf12, C19orf33, C19orf47, C1QTNF7, C1RL, C1orf116, C1orf174, C1orf21, C1orf216, C1orf87, C2, C20orf202, C2CD2, C2CD2L, C2orf68, C2orf72, C3orf18, C3orf22, C5orf24, C5orf52, C6orf120, C6orf132, C7, CA12, CA5B, CAB39L, CACHD1, CACNA1C, CACNA1D, CACNA1H, CACNA2D2, CACNA2D4, CACNB2, CACNB4, CACNG2, CACNG6, CACNG7, CADM3, CADM4, CALCA, CALHM5, CALN1, CAMK1D, CAMK2A, CAMKK2, CAPN12, CARMIL3, CASP10, CAV1, CBFA2T3, CBLB, CBLN2, CBX1, CBX2, CBX6, CBX7, CCBE1, CCDC141, CCDC152, CCDC163, CCDC25, CCDC50, CCDC82, CCKAR, CCL16, CCL25, CCL28, CCN1, CCNJL, CCNT1, CCNT2, CCNY, CCR5, CD164, CD164L2, CD274, CD28, CD300LB, CD3G, CD40, CD40LG, CD44, CD55, CD59, CD72, CD74, CD79B, CD82, CD83, CD84, CD86, CD93, CD96, CD99L2, CDC14A, CDC27, CDC40, CDC42SE1, CDC50A, CDC7, CDCA5, CDIP1, CDK13, CDK15, CDK19, CDK2, CDK3, CDK5R1, CDKL3, CDKN1B, CDKN1C, CDKN2D, CDRT4, CDS2, CDSN, CDV3, CDX1, CEACAM3, CEACAM5, CEBPE, CEBPG, CELF1, CELF2, CELF3, CELF5, CEMIP2, CEND1, CEP41, CEP57L1, CEP78, CES1, CES2, CFAP141, CFAP263, CFAP298-TCP10L, CFAP95, CGREF1, CHIC2, CHID1, CHMP3, CHMP7, CHN2, CHP2, CHRFAM7A, CHRM2, CHRNA2, CHST10, CHST11, CHST15, CHST6, CHTF8, CILK1, CILP2, CIMAP3, CIP2A, CISH, CKMT1A, CLCA2, CLCC1, CLCN5, CLCN7, CLDN11, CLDN2, CLEC12B, CLEC5A, CLIC2, CLIC5, CLMN, CLNK, CLOCK, CLTA, CLXN, CMIP, CMKLR1, CMTM4, CNBP, CNDP2, CNGB1, CNN1, CNNM2, CNOT6L, CNOT9, CNPY4, CNR1, CNTD1, CNTNAP4, COA1, COBL, COG6, COL14A1, COL17A1, COL4A4, COMMD3, COMMD7, COMTD1, COPG2, COPS7A, COPZ1, COQ8B, COX15, COX20, CPA4, CPLX2, CPLX4, CPNE7, CPSF7, CRB2, CREBBP, CREBRF, CRELD1, CRH, CRHR1, CRHR2, CRISP1, CRLF1, CRTC1, CSH2, CSPG4, CSPG5, CSRNP1, CSRNP2, CSRP1, CTCF, CTDSP1, CTDSPL, CTIF, CTNNA1, CTNNA2, CTNNA3, CTNND1, CTNS, CTPS2, CTSB, CTSS, CTU1, CTXND1, CUX2, CXCL11, CXCL12, CXCR1, CXorf38, CYB5D1, CYBB, CYLC2, CYLD, CYP19A1, CYP1B1, CYP2C19, CYREN, CYRIB, CYTH2, DAAM2, DAPK2, DAZAP1, DBT, DCAF16, DCAF17, DCAF4L1, DCAF7, DCAF8, DCC, DCLK1, DCTN5, DCX, DDC, DDHD2, DDN, DDR1, DDX17, DDX51, DDX52, DDX6, DEGS1, DENND11, DENND5A, DEPDC5, DFFA, DGAT1, DGAT2L6, DGCR2, DGCR8, DGKD, DGKE, DGKH, DHFR2, DHH, DHRS12, DIDO1, DIO2, DIP2B, DIP2C, DIPK2B, DIS3L, DKC1, DLG2, DLG3, DLG4, DLX1, DMRTA2, DMTF1, DMTN, DNAAF11, DNAAF9, DNAI7, DNAJB1, DNAJB12, DNAJB5, DNAJC9, DNASE1L1, DNM2, DNMT3A, DNPEP, DOCK9, DOHH, DOK1, DOK6, DOK7, DPF2, DPF3, DPH1, DPP4, DRG1, DRP2, DSC1, DSN1, DTHD1, DTNA, DTX3, DTX4, DUSP14, DUSP4, DUSP8, DVL1, DYDC1, DYNC1LI2, DYNLL2, DYRK1A, E2F1, E2F2, EAF1, EBF4, ECE1, EDA, EEIG1, EFCAB11, EFEMP2, EFHC1, EFNA5, EFR3B, EGF, EGR1, EHBP1, EHHADH, EIF2AK2, EIF3F, EIF4E, EIF4E2, EIF4EBP3, EIF4G1, ELAVL2, ELAVL4, ELF3, ELFN2, ELOVL4, EMC10, EMP2, EMSY, EMX2, ENAH, ENC1, ENDOV, EPAS1, EPB41L2, EPCIP, EPHA1, EPHA10, EPHA2, EPHA7, EPHB1, EPHB2, EPM2A, EPN1, EPOP, ERBB4, ERCC2, ERCC3, ERCC6L2, ERGIC1, ERH, ERLIN2, ERMN, ERN1, ERP29, ERRFI1, ESR1, ESR2, ESRRA, ESRRB, ETF1, ETS2, ETV1, ETV3, ETV4, EXOC3L2, EXOC4, EXPH5, EYA2, F2R, F9, FAAP20, FABP2, FADS6, FAHD2A, FAM107A, FAM111B, FAM120B, FAM120C, FAM131A, FAM161B, FAM168A, FAM168B, FAM181B, FAM184B, FAM216A, FAM216B, FAM219A, FAM221B, FAM222A, FAM227A, FAM240A, FAM241B, FAM53C, FAM78B, FAM86B1, FANCM, FARP2, FASLG, FBN3, FBXL17, FBXL20, FBXO36, FBXO44, FBXW11, FCGR2A, FCGR2B, FCGR3A, FCHSD1, FCMR, FDXACB1, FECH, FEM1B, FERMT1, FERMT2, FFAR4, FGD4, FGD6, FGF1, FGF18, FGF23, FGF9, FGFR1OP2, FGFRL1, FGL2, FHIT, FIGN, FKBP4, FKBP5, FKRP, FKTN, FLG2, FLT3LG, FMN1, FNDC5, FOSB, FOXM1, FOXN2, FOXP1, FRMD4B, FRMD5, FRRS1L, FRYL, FSBP, FSCB, FSD1L, FSTL3, FUT3, FUT6, FUT7, FXN, FXYD6, FYRD1, FZD7, FZD9, G2E3, G3BP2, G6PC1, GAB2, GABRA4, GABRB2, GABRG1, GABRR2, GALNS, GALNT7, GAN, GANAB, GAPVD1, GARIN5B, GAS7, GATA3, GCLC, GCNT1, GCOM1, GCSH, GDE1, GDF11, GDF6, GDPD4, GEMIN7, GEMIN8, GFAP, GFOD2, GFPT1, GFRA1, GGA1, GGA3, GHR, GID8, GIMAP6, GIMAP8, GLB1L2, GLI2, GLIPR2, GLP2R, GLRA1, GLYAT, GLYATL1, GLYR1, GM2A, GMEB1, GNAO1, GNB1, GNG10, GNG2, GNPDA2, GNRHR, GOPC, GOSR2, GPAT4, GPATCH11, GPATCH2L, GPATCH8, GPC1, GPC4, GPD1L, GPKOW, GPN2, GPR107, GPR132, GPR153, GPR161, GPR173, GPR180, GPR20, GPR26, GPR3, GPR37, GPR52, GPR55, GPR6, GPR65, GPR68, GPS1, GPSM3, GPX1, GRAMD1B, GRAMD2A, GRAMD4, GREB1, GREM1, GRIA4, GRID2IP, GRIN2B, GSK3B, GSTM5, GTF2H5, GTPBP1, GTPBP10, GUCD1, GUCY1A1, GVQW3, GXYLT1, GYG2, GYPA, GYPE, H1-0, H3-7, H6PD, HAPLN1, HAS3, HAUS6, HAUS7, HCFC1R1, HCN3, HDAC6, HEATR3, HECW2, HEG1, HEXIM1, HEYL, HHEX, HHIPL1, HHIPL2, HIC1, HINFP, HIP1, HIPK1, HLA-DQB1, HLF, HMG20A, HMGB3, HMGXB4, HMOX1, HMX2, HNF4A, HNF4G, HNMT, HNRNPA0, HNRNPL, HNRNPUL1, HOATZ, HOGA1, HOMEZ, HOOK3, HOXA1, HOXA3, HOXB5, HOXC11, HOXC4, HPSE2, HR, HRCT1, HRH3, HS3ST4, HS6ST3, HSD17B7, HSDL1, HSPA4, HSPA5, HSPB7, HSPBP1, HTD2, HTR1D, HUNK, HYOU1, ICE2, ICMT, IFI44L, IFITM10, IFNAR1, IFNLR1, IFT140, IGF1, IGF2BP2, IGF2R, IGFBP2, IGFBP5, IGFL3, IGLON5, IGSF11, IGSF3, IKBKB, IKZF3, IKZF4, IL10RA, IL11, IL12B, IL12RB1, IL17RA, IL17RE, IL19, IL21R, IL23A, IL26, IL36RN, IL38, IL5RA, ILDR2, INAFM2, INHBB, INIP, INKA2, INO80E, INPP4B, INPP5B, INSYN2B, INTS3, INTS6, INTS6L, INTS9, IP6K1, IPCEF1, IPO7, IPO8, IPO9, IQSEC1, IRAG1, IRAK4, IRF2BPL, IRS2, IST1, ISX, ISYNA1, ITGA7, ITGA8, ITGAM, ITGB1BP2, ITGB6, ITGB7, ITK, ITPRID1, JADE2, JAG1, JAK3, JAKMIP3, JAM2, JPT2, JUP, KALRN, KANSL1, KAT2A, KAT6A, KAZN, KBTBD11, KCNA2, KCNA7, KCNAB2, KCNC4, KCNH8, KCNIP3, KCNJ11, KCNJ16, KCNJ3, KCNJ4, KCNJ5, KCNK13, KCNK16, KCNK17, KCNK3, KCNK9, KCNQ2, KCNQ3, KCNRG, KCNS1, KCTD10, KCTD20, KDELR2, KDM4A, KDM5B, KDM7A, KDR, KDSR, KHK, KIAA0040, KIAA0232, KIAA0319, KIAA1143, KIAA1328, KIAA1549L, KIAA1958, KIF1B, KIF1C, KIF26A, KIF26B, KIF5C, KIF6, KITLG, KLF10, KLF13, KLF16, KLF17, KLF7, KLF8, KLF9, KLHDC10, KLHDC8B, KLHL13, KLHL21, KLHL31, KLHL36, KLHL6, KLK2, KMO, KNCN, KPNA6, KRABD2, KRABD5, KRT19, KRT20, KRT85, KSR2, L2HGDH, L3MBTL2, L3MBTL4, LAMC1, LAMTOR1, LANCL1, LAPTM4A, LAPTM5, LARP1, LBH, LDAH, LDB1, LDB2, LEFTY2, LEMD2, LENG8, LENG9, LEP, LEPR, LETMD1, LFNG, LGALS8, LHFPL1, LHX1, LIF, LIG1, LILRA1, LILRB1, LIMK1, LIN28A, LIN28B, LIN52, LIN9, LINC02210-CRHR1, LITAF, LMBR1L, LMNA, LMNB1, LMO2, LMO3, LMO4, LMOD3, LNPK, LOC730098, LPAR1, LPAR2, LPCAT1, LPGAT1, LPIN2, LRATD1, LRIG1, LRIG2, LRIT3, LRP12, LRP4, LRP8, LRPPRC, LRRC17, LRRC27, LRRC38, LRRC3B, LRRC4, LRRC56, LRRC57, LRRC58, LRRC59, LRRC66, LRRC8B, LRRN2, LRRTM2, LSM12, LSM2, LSM8, LSS, LTA, LTBP2, LUC7L3, LYL1, LYPD6, LYRM2, LYRM4, LZTFL1, MACC1, MACO1, MACROD2, MAFG, MAK16, MALL, MAML1, MAML3, MAMSTR, MAN1A2, MAP1A, MAP2, MAP2K7, MAP3K10, MAP3K12, MAP3K13, MAP3K2, MAP3K9, MAP4, MAP4K2, MAPK8, MAPK8IP2, MAPK8IP3, MARCHF4, MARCHF6, MARCHF9, MARK2, MASP1, MATCAP2, MAU2, MAX, MAZ, MB, MBD2, MBD4, MBNL1, MBOAT2, MBP, MCF2L, MCM3, MCPH1, MCTP2, MCU, MDGA1, MECP2, MED13L, MED25, MEF2C, MEF2D, MEGF11, MEGF6, MEGF9, MEIS1, MESD, MEST, METAP1, METTL6, METTL8, MEX3A, MEX3C, MFAP3L, MFGE8, MFN2, MFSD2B, MFSD8, MGA, MGAT5B, MGLL, MGST3, MICAL2, MICALL1, MIDN, MIEF1, MIF4GD, MIIP, MINDY2, MIS18BP1, MITF, MKLN1, MLEC, MLH3, MLLT3, MME, MMP19, MMP24OS, MNT, MOB1A, MOB3B, MOB3C, MOCS2, MORC2, MORF4L1, MOSMO, MPEG1, MPPED1, MPZ, MPZL1, MR1, MRAS, MRC2, MRM2, MRO, MRPL43, MRPL57, MRPS21, MRPS25, MRTFA, MS4A2, MS4A3, MS4A6A, MS4A7, MSANTD1, MSH2, MSI1, MSI2, MSR1, MTA2, MTA3, MTARC2, MTERF1, MTF1, MTHFR, MTMR4, MTPN, MTSS2, MTX3, MUC13, MUC22, MUL1, MVD, MXD1, MYCBP, MYCL, MYEF2, MYLK4, MYO1D, MYO1E, MYOCD, MYOZ3, MYRIP, MZT1, N4BP2L1, NAT16, NAV2, NCBP2, NCEH1, NCKAP5, NCR1, NCR3LG1, NCS1, NDN, NDRG2, NDST2, NDUFA10, NDUFC2, NEFL, NEK8, NEO1, NEURL1B, NEUROG3, NEXMIF, NF1, NFASC, NFATC4, NFE2, NFE2L1, NFIB, NFRKB, NHLRC4, NHSL1, NIBAN2, NICN1, NIPA1, NIPAL3, NIPAL4, NISCH, NKAIN1, NKAIN2, NKTR, NKX3-1, NLGN2, NLRC3, NLRP1, NME6, NMNAT2, NOG, NONO, NOP9, NOSTRIN, NOTCH2, NOVA2, NOX4, NPAP1, NPAS4, NPIPB11, NPIPB2, NPNT, NPTXR, NR1D2, NR1I3, NR2F2, NR3C2, NR5A2, NRG3, NRL, NRP2, NRXN1, NSD1, NSD2, NSL1, NTNG1, NTNG2, NTRK2, NUDCD1, NUDT13, NUDT4, NUDT4B, NUDT9, NUFIP2, NUP50, NUP58, NUP98, NUTM2D, NXPE3, NYNRIN, OAZ2, OCIAD1, OGG1, OLAH, OLFML2A, OPALIN, OPRM1, OPTN, OR3A1, OR9Q1, ORC4, ORC6, ORMDL2, ORMDL3, OSGIN2, OTOP3, OTUD5, OTUD7B, OTX2, OVCA2, P2RX3, P2RX7, P2RY10, P3R3URF-PIK3R3, P4HA3, PABIR3, PADI1, PADI3, PAG1, PAGR1, PAIP2B, PALLD, PALM2AKAP2, PAN2, PANK1, PAQR5, PAQR6, PAQR8, PAQR9, PARP11, PARP14, PARVA, PASK, PAX1, PAX5, PAX6, PBRM1, PCDH1, PCDH15, PCDHGC3, PCGF3, PCMT1, PCMTD1, PCNX1, PCYT1B, PDE11A, PDE4A, PDE4C, PDE4D, PDLIM2, PDZD4, PEDS1, PEG10, PEG3, PELI2, PELI3, PEX11A, PEX19, PEX26, PEX5L, PFDN1, PGAM5, PGAP2, PGAP3, PGBD5, PGM2L1, PGM5, PGR, PHACTR2, PHF1, PHF2, PHF21A, PHF21B, PHF5A, PHF6, PHLDB3, PHOX2A, PHTF2, PHYHIP, PHYHIPL, PHYKPL, PI16, PI4KB, PIAS2, PID1, PIGK, PIGL, PIK3CA, PIK3R1, PIM1, PIP5K1A, PIP5KL1, PIRT, PITHD1, PKHD1L1, PKLR, PKN2, PKNOX2, PKP1, PKP3, PKP4, PLA2G12A, PLA2G15, PLAG1, PLCD3, PLCL1, PLD1, PLEKHA1, PLEKHA2, PLEKHA6, PLEKHG2, PLEKHM3, PLGLB2, PLK2, PLLP, PLRG1, PLXNA4, PMEPA1, PMP2, PMP22, PNMA6E, PNMA8A, PNPLA5, PODNL1, PODXL, POFUT3, POGK, POGLUT3, POLD3, POLDIP3, POLI, POLL, POLR1A, POLR1G, POLR2D, POLR2F, POM121, POM121C, POPDC1, POTEB3, POTED, POU2F2, POU4F1, PPA1, PPA2, PPAN, PPDPFL, PPFIBP2, PPM1K, PPM1L, PPP1R10, PPP1R12B, PPP1R17, PPP1R3C, PPP1R8, PPP2R5B, PPP3CA, PPP3R1, PPP6R2, PPP6R3, PRAMEF12, PRAMEF13, PRDM13, PRDM16, PRDM2, PRELID2, PRELID3A, PREX2, PRIMA1, PRKAA2, PRKAB1, PRKAR2A, PRKCA, PRLR, PRMT1, PROCR, PROX1, PRPF40B, PRPS1, PRR12, PRR15L, PRR23D1, PRR23D2, PRR5L, PRR7, PSD3, PSMB11, PSMD13, PSME3, PSMF1, PTAR1, PTCD3, PTDSS1, PTGES3L, PTGS1, PTK2, PTK2B, PTP4A2, PTPA, PTPMT1, PTPN14, PTPRE, PTPRH, PTPRO, PWWP2A, PXMP4, PYGO1, PYGO2, PYM1, QSOX2, RAB11FIP3, RAB11FIP4, RAB21, RAB37, RAB39B, RAB3IP, RAB5C, RABGAP1, RABIF, RAD18, RAD23B, RAD51, RAD51B, RAD51D, RAD54B, RAD54L2, RALGAPA2, RALGPS2, RALY, RANBP1, RANGAP1, RAP2B, RAPGEF1, RAPGEF3, RAPGEF5, RAPGEFL1, RARA, RASA2, RASSF10, RASSF2, RASSF3, RBAK, RBBP4, RBBP8NL, RBFA, RBFOX1, RBFOX2, RBM14, RBM23, RBM48, RBM7, RBM8A, RBMS1, RBMS2, RBMXL1, RBPJ, RC3H1, RCAN1, RCAN2, RCBTB1, RCC1, RCC1L, RCE1, RDM1, RECQL5, REEP1, REEP5, REL, RELT, RETREG3, RFTN1, RGS16, RGS4, RGS8, RHBDL3, RHEBL1, RHOB, RHOBTB2, RIC3, RIMS1, RIMS3, RIMS4, RINL, RIPOR2, RIT1, RMND1, RMND5A, RNASE11, RNASEH2C, RND3, RNF10, RNF103-CHMP3, RNF130, RNF144A, RNF146, RNF150, RNF151, RNF169, RNF214, RNF215, RNF222, RNF24, RNF43, RNFT2, ROM1, RORA, RORC, RPE, RPIA, RPL13, RPL36A-HNRNPH2, RPN1, RPP14, RPRD2, RPS6KL1, RRM2B, RS1, RTL5, RTN4, RTP2, RUFY3, RUNX1, RUNX1T1, RUNX2, RUSC2, RWDD2A, RYBP, S100A14, S100A7A, S1PR5, SACK1C, SAE1, SAMD12, SAMD14, SAMD4A, SAMD5, SAMD9, SAP130, SAP18, SAXO6, SCAI, SCAMP5, SCD5, SCGB2B2, SCML4, SCN1B, SCN2A, SCN2B, SCN9A, SCRN1, SCRT2, SCT, SDC2, SDC4, SDHC, SDHD, SEC14L2, SEC14L5, SEC16B, SEC22A, SEC23IP, SELENOV, SEMA3A, SEMA3D, SEMA3E, SEMA3G, SEMA4C, SEMA4D, SEMA4F, SEMA5A, SEMA7A, SENP1, SERF2, SERINC3, SERINC5, SERPINE2, SERTAD1, SERTAD3, SERTAD4, SERTM1, SETD3, SETMAR, SEZ6L, SFTPC, SFXN5, SGCD, SGO1, SGSM1, SGTA, SH2B1, SH2D5, SH3BGRL2, SH3BP4, SH3GL2, SH3TC2, SHFL, SHTN1, SIGMAR1, SIK1, SIRPA, SIRT5, SKA3, SLA2, SLAMF1, SLAMF7, SLC10A2, SLC12A6, SLC13A5, SLC16A1, SLC16A2, SLC16A6, SLC16A7, SLC18A1, SLC19A1, SLC19A2, SLC1A1, SLC22A12, SLC24A3, SLC25A25, SLC25A38, SLC25A41, SLC27A4, SLC27A6, SLC29A2, SLC2A11, SLC30A9, SLC31A1, SLC32A1, SLC35D3, SLC35E1, SLC35E2B, SLC35F3, SLC35F5, SLC35F6, SLC35G1, SLC36A1, SLC36A3, SLC37A2, SLC37A4, SLC38A1, SLC38A7, SLC39A1, SLC39A7, SLC43A3, SLC44A5, SLC4A1, SLC5A3, SLC66A1, SLC67A2, SLC6A1, SLC6A14, SLC6A17, SLC6A9, SLC8A2, SLC9A3, SLC9A7, SLC9D1, SLCO1A2, SLCO2B1, SLCO4C1, SLF2, SLIT2, SLK, SMAD7, SMAP2, SMARCA1, SMARCA5, SMARCB1, SMARCC1, SMC2, SMCP, SMIM10L1, SMIM11, SMIM14, SMIM2, SMIM21, SMIM3, SMOC1, SMUG1, SMURF1, SNAPC5, SNCG, SNF8, SNRNP48, SNRPE, SNTB2, SNX18, SNX20, SOCS7, SOD2, SON, SORBS2, SORCS2, SORD, SOS1, SOST, SOX11, SOX30, SOX9, SP1, SP100, SPART, SPATA2L, SPATA31G1, SPATA31H1, SPATA6, SPATA6L, SPCS3, SPDEF, SPEF2, SPEG, SPHK2, SPIB, SPINK9, SPMIP8, SPOCK2, SPOCK3, SPON1, SPRR1A, SPRY4, SPTBN4, SPTLC2, SPTSSA, SPTY2D1, SRC, SRF, SRI, SRL, SRSF1, SRSF12, SRSF5, SRSF8, SS18, SSH1, SSH2, SSPN, SSR1, SSR3, ST18, ST3GAL1, ST3GAL3, ST3GAL5, ST6GAL2, ST6GALNAC5, ST6GALNAC6, ST8SIA2, STAC, STAC2, STAC3, STARD4, STAT2, STAT3, STAT5A, STAU1, STC2, STEAP3, STIM1, STIM2, STIMATE, STIP1, STK10, STK16, STK33, STK38, STK4, STMN4, STON2, STPG4, STRN, STUM, STX17, STXBP5, STYX, SUB1, SUCLG2, SUGP2, SULF1, SULT4A1, SUPT6H, SURF4, SUSD6, SUV39H1, SUV39H2, SV2C, SVOP, SYCP2, SYN3, SYNE2, SYNE3, SYNGAP1, SYNPO, SYNPO2L, SYPL2, SYS1, SYT11, SYT2, SYT9, SYTL4, SYTL5, TAB3, TADA2A, TAF5L, TAF9B, TAGLN, TAGLN2, TAL1, TAMALIN, TANC2, TANGO2, TANGO6, TAOK2, TASOR, TBC1D22A, TBC1D5, TBCK, TBX4, TCF19, TCF7L1, TCHH, TDRD1, TECRL, TEF, TEK, TENM2, TEP1, TET2, TEX261, TEX35, TFAM, TFCP2L1, TFDP2, TFE3, TFIP11, TFPI2, TGFA, TGOLN2, THEMIS2, THNSL2, THOC1, THRB, THSD4, THSD7A, TIFA, TIGIT, TIMM17A, TIMP3, TK2, TLCD1, TLCD2, TLE3, TLK2, TLR5, TLR6, TLX1, TM4SF20, TMA16, TMC2, TMC5, TMED3, TMED5, TMED9, TMEM121B, TMEM132D, TMEM135, TMEM139, TMEM140, TMEM150A, TMEM151A, TMEM154, TMEM167B, TMEM178B, TMEM18, TMEM182, TMEM187, TMEM192, TMEM200B, TMEM201, TMEM218, TMEM221, TMEM229B, TMEM239, TMEM240, TMEM245, TMEM263, TMEM267, TMEM37, TMEM38B, TMEM39A, TMEM45A, TMEM63A, TMEM65, TMEM67, TMEM87A, TMEM92, TMEM94, TMEM97, TMEM9B, TMF1, TMOD2, TMPRSS5, TMSB4X, TMUB1, TMUB2, TNFAIP8, TNFRSF10B, TNFRSF13B, TNFRSF1A, TNFSF11, TNFSF14, TNFSF18, TNFSF4, TNIP2, TNIP3, TNK2, TNPO3, TNRC6B, TNS1, TNS3, TOLLIP, TOMM20, TOR1AIP2, TP53BP1, TP53I11, TP53INP1, TP63, TPD52, TPD52L1, TPD52L2, TPD52L3, TPM3, TPM4, TRA2B, TRABD2B, TRAF1, TRAIP, TRAK2, TRAM1, TRAM1L1, TRAPPC3, TRAPPC6A, TRAPPC9, TRDN, TREM1, TREML2, TRIB1, TRIL, TRIM25, TRIM3, TRIM36, TRIM52, TRIM59, TRIM65, TRIM66, TRIM71, TRIM9, TRIQK, TRMT9B, TROAP, TRPC7, TRPM8, TRPS1, TSC1, TSC22D3, TSLIG3C, TSNARE1, TSPAN14, TSPAN15, TSPAN9, TSR2, TTBK1, TTC23, TTC7A, TTC8, TTC9, TTLL2, TUBA4A, TUBA4B, TUSC2, TVP23C, TVP23C-CDRT4, TXLNB, TXNIP, TXNRD1, TXNRD2, TYRO3, UAP1L1, UBAC2, UBE2A, UBE2D3, UBE2E1, UBE2L3, UBE2L6, UBE2Z, UBE3B, UBIAD1, UBXN7, UCP3, UGGT1, UGT2B15, UGT3A1, UHMK1, ULBP1, UNC13A, UNC13B, UNC5CL, UNC5D, UNG, UPF3B, UPRT, UQCR11, URI1, USF1, USP13, USP14, USP20, USP27X, USP30, USP35, USP37, USP48, USP49, UST, UTRN, UTY, VAMP1, VAMP3, VAMP4, VANGL2, VAPB, VASH2, VASP, VAT1, VAV2, VAX1, VCAN, VCF1, VGLL4, VHL, VMA12, VPS33A, VPS36, VPS53, VPS54, VSIG1, VSIG4, VSIG8, VSIR, VSTM2A, WDFY4, WDR31, WDR55, WDR72, WDR81, WDR89, WDTC1, WIPF2, WIPF3, WIPI2, WNK1, WNK3, WNT7B, WNT9B, WSB1, WSCD1, WWC2, WWC3, XKR9, XPNPEP2, XPNPEP3, XPO1, XPO7, XPR1, XRCC5, XRN1, XYLT1, YAP1, YIPF1, YIPF6, YKT6, YWHAG, YWHAZ, YY2, ZBP1, ZBTB10, ZBTB16, ZBTB20, ZBTB37, ZBTB42, ZBTB43, ZBTB44, ZBTB47, ZC3H10, ZC3H7B, ZC3H8, ZCCHC2, ZCCHC24, ZDHHC11B, ZDHHC18, ZDHHC21, ZDHHC22, ZDHHC23, ZDHHC3, ZDHHC9, ZEB2, ZFAND3, ZFAT, ZFP82, ZFX, ZFYVE16, ZFYVE28, ZFYVE9, ZHX3, ZIC4, ZKSCAN1, ZKSCAN5, ZMAT3, ZMAT4, ZMYM2, ZMYND19, ZNF106, ZNF12, ZNF180, ZNF182, ZNF208, ZNF217, ZNF248, ZNF263, ZNF282, ZNF3, ZNF329, ZNF331, ZNF33A, ZNF33B, ZNF354C, ZNF365, ZNF395, ZNF462, ZNF480, ZNF492, ZNF496, ZNF514, ZNF550, ZNF575, ZNF580, ZNF599, ZNF639, ZNF641, ZNF676, ZNF689, ZNF697, ZNF701, ZNF705D, ZNF784, ZNF785, ZNF792, ZNF841, ZNHIT3, ZRANB1, ZRANB3, ZSCAN2, ZSCAN23, ZSCAN30, ZW10, ZWINT, ZYG11B, ZZZ3
Column: iovs-62-7-24_s002.xlsx-miR-211-genesymbol
Caption: suggested 7129 genes with potential binding sites in their mRNA for these seven miRNAs (**Supplemental File 2**)  Supplement 2

Genes (1143): A1CF, ABCB11, ABHD15, ABITRAM, ABL2, ABLIM1, ABLIM3, ABTB3, ACAD8, ACAT1, ACSL3, ACVR1C, ADAMTS15, ADAMTS5, ADAMTSL2, ADAT2, ADD2, ADD3, ADGRB3, ADGRL3, AFF3, AFG2A, AGAP2, AGK, AGPAT3, AK2, AK4, ALDH1L2, ALG5, ALKAL1, ALS2, ALS2CL, AMER2, AMMECR1L, AMPD2, ANAPC1, ANGPT1, ANGPTL1, ANKRD26, ANKRD46, ANKRD60, ANOS1, AP1S1, AP2B1, AP3M1, APBB2, APOL6, APOLD1, APP, AQP4, ARFGEF2, ARFIP2, ARHGAP26, ARHGAP5, ARHGEF12, ARHGEF38, ARHGEF7, ARK2C, ARK2N, ARLN, ARMC1, ARMC8, ARPIN, ARPP19, ARRB1, ARSD, ARSJ, ASAP1, ASB2, ASCC1, ASF1A, ASH1L, ASPH, ATAD1, ATP10B, ATP11C, ATP1B4, ATXN1, ATXN2, AXIN2, AZIN1, B3GALT2, B3GAT1, B3GNT4, BACE1, BCL2L15, BCR, BEND6, BICD2, BMPR1B, BMPR2, BNC2, BORA, BORCS5, BROX, BRPF3, BTBD10, C18orf54, C19orf25, C1orf74, C21orf58, C21orf91, C4orf46, CA5B, CAB39, CAB39L, CABLES1, CACNB4, CACUL1, CADPS, CALB1, CALHM5, CALM1, CALN1, CALU, CAMK4, CAMLG, CAMSAP1, CAND2, CANX, CARD18, CARF, CAV1, CBLB, CBLN2, CCDC117, CCDC14, CCDC149, CCDC40, CCDC88A, CCND2, CCNT1, CCR3, CD164, CD24, CD302, CD36, CD38, CD47, CD8B2, CDAN1, CDC14B, CDC14C, CDC20B, CDC37L1, CDC42BPA, CDCP1, CDK8, CDKL5, CDKN2AIP, CDV3, CECR2, CELF1, CELF2, CENPS, CEP135, CEP41, CEP43, CERKL, CERS6, CERT1, CFAP44, CFAP58, CFDP1, CHMP1A, CHMP3, CHTF8, CIAPIN1, CKLF-CMTM1, CLCF1, CLDN1, CLEC12B, CLIC5, CLTC, CLXN, CMKLR1, CNKSR2, CNOT6L, CNTN1, COG5, COL11A1, COL19A1, COL20A1, COL22A1, COL4A1, COL5A2, COPS4, CORIN, CPA4, CPEB4, CPNE3, CPPED1, CPT2, CREB1, CREB3L2, CREB5, CRLF3, CRPPA, CSNK1G1, CSRNP3, CSTF2T, CTBS, CTCFL, CTNNA1, CTSK, CTTNBP2NL, CXCL2, CXCL9, CYB561A3, CYB5B, CYLD, CYP1A2, CYP21A2, CYP26B1, CYP3A7, CYREN, DBT, DCAF17, DCC, DCN, DCP1A, DCTN5, DDIT4L, DDR2, DDX52, DEFA1, DEFA1B, DENND11, DEPDC5, DGKB, DGKE, DGKH, DHFR, DHX40, DHX8, DIABLO, DIP2B, DIS3, DIXDC1, DLG2, DLGAP1, DMRTC2, DNAJB14, DNAJB9, DNM1L, DOK5, DPT, DPYSL2, DPYSL3, DPYSL5, DR1, DRC4, DSEL, DSG2, DST, DTD1, DUSP14, DVL3, DYNC1LI1, EAF1, EAPP, EBF1, EDA, EDARADD, EDEM1, EDRF1, EEIG1, EFCAB11, EFCAB5, EIF2AK1, EIF4E, EIF4E3, EIF4ENIF1, EIF4H, EIF5, ELAPOR2, ELAVL2, ELK1, ELL2, ELMOD1, ELOVL2, ELP5, EMB, EME1, ENSA, ENTPD3, ERCC1, ERMN, ERMP1, ERP27, ESR2, ESRRG, ESS2, EXD2, EYA3, FAM110B, FAM111A, FAM114A1, FAM120A, FAM120C, FAM124A, FAM131A, FAM131B, FAM133B, FAM13A, FAM153A, FAM161A, FAM167A, FAM168A, FAM168B, FAM78B, FAM81A, FAM9A, FAM9B, FANCC, FANCD2, FANCI, FAP, FAS, FBXL20, FBXL7, FBXO21, FBXO42, FCAR, FCN1, FDX1, FER, FGF7, FGF9, FGFR2, FHDC1, FHIT, FIGN, FKTN, FLT4, FMN1, FNDC5, FNIP1, FOSB, FOXL2NB, FOXM1, FOXP1, FREM1, FRS2, FSHR, FSTL1, FUBP3, FXYD3, FYTTD1, FZD3, GABRA4, GABRG1, GABRG2, GAGE1, GALNT16, GAMT, GATAD1, GBGT1, GCC1, GDF11, GFRA1, GGA3, GINS4, GIT2, GJC1, GLO1, GLP1R, GLUL, GLYAT, GNPDA1, GOLGA5, GOLGA6A, GOLGA6B, GOLGA6D, GOLGA8N, GOLGA8O, GOLGB1, GOSR2, GPATCH11, GPD1, GPD2, GPR141, GPR149, GPR63, GPR82, GPR85, GPSM1, GPSM2, GPX1, GRAMD1B, GRIK1, GRM1, GRM4, GRPEL2, GSG1, GSPT1, GTF3C1, H3-7, HACD2, HAPSTR1, HBP1, HBS1L, HCAR2, HDAC9, HEATR1, HEATR3, HELZ, HERPUD1, HFM1, HHAT, HHIPL2, HHLA2, HILPDA, HNRNPA2B1, HNRNPU, HOXD8, HPCAL4, HPSE, HS6ST2, HSD17B13, HSDL2, HSPA13, HVCN1, HYCC1, IAPP, ICA1L, ICE2, IDE, IDH3A, IFFO1, IFIT3, IFIT5, IFNG, IFT56, IFT74, IGF2BP1, IGHMBP2, IKZF3, IL36G, ILDR2, ILF3, ING4, INPP4A, INPP5K, INSL5, INSM1, IQSEC2, IRAG1, IRAK3, IRAK4, IRF6, ITCH, ITPK1, JADE1, JAKMIP2, JCAD, JUN, KANSL3, KAT6A, KAZALD1, KBTBD2, KBTBD6, KCMF1, KCNA1, KCNA2, KCNB1, KCNC1, KCND2, KCNJ15, KCNK2, KCNQ4, KCNRG, KCNS3, KCTD4, KIAA0319, KIAA1217, KIF1B, KIF21B, KIF9, KIR2DS4, KLC1, KLF7, KLHDC10, KLHL18, KLHL32, KRABD4, KRT77, KRTAP9-3, KYAT1, LAMP1, LAMP2, LANCL1, LARP4B, LCORL, LCP1, LDB3, LEMD2, LHX3, LIN28B, LIPF, LMAN1, LMLN, LMNTD1, LNPK, LOC389831, LONRF2, LRIF1, LRP10, LRP2, LRP8, LRRC27, LRRC55, LRRC57, LRRFIP1, LSM8, LUC7L3, LUZP1, LY75-CD302, LYSMD2, MACF1, MAML1, MAN1C1, MAP10, MAP2K4, MAP3K20, MAP3K9, MAP4K4, MAP9, MAPK10, MAPK7, MAPK9, MAPRE1, MARCHF1, MARCHF3, MATR3, MAVS, MBLAC2, MBNL3, MBOAT2, MCC, MEAF6, MED21, MEOX2, MESD, MFAP3L, MGAT5, MIB1, MICALL1, MIER1, MINDY2, MITF, MKLN1, MLEC, MLH3, MLLT10, MLX, MLXIP, MMAA, MMP16, MMP2, MMS22L, MOB1A, MOCS2, MON2, MPC2, MPP7, MRI1, MRM2, MROH8, MRPL19, MRPS10, MRPS14, MS4A6A, MSL1, MSL2, MTA3, MTCH2, MTHFR, MTR, MTUS2, MXD1, MXD3, MYADML2, MYBL1, MYCBP, MYH15, MYO9A, N4BP2L2, NAA50, NAALADL2, NAV1, NCAM1, NCAPH2, NCK1, NCOA4, NECAP2, NEIL2, NEO1, NFE2L3, NFIB, NHERF4, NHS, NHSL2, NIBAN1, NIPA1, NIPSNAP3A, NIT1, NKAIN2, NKAPD1, NLGN2, NME6, NME9, NMUR1, NONO, NOP9, NOX4, NPR3, NQO1, NREP, NSD1, NSUN4, NT5DC3, NTRK2, NUCKS1, NUDT21, NUDT9, NUP88, NWD1, NXN, NXPE3, NXPH2, OAS2, OCSTAMP, OGT, OLFM1, ONECUT2, OPCML, OPRM1, ORC4, OSBPL6, OSBPL9, OTUB2, OTULINL, P2RX1, PABIR3, PABPC5, PAG1, PAK2, PAPPA, PAQR5, PAQR8, PARD3, PARP12, PATL1, PAX5, PAX8, PBK, PCDH11X, PCMT1, PCSK6, PCYOX1, PCYT1A, PDCD6IP, PDE11A, PDE2A, PDGFB, PDGFRB, PDHA1, PDHX, PDPR, PDYN, PEAK1, PEX5L, PFDN4, PFN2, PGAP1, PGAP4, PGCKA1, PGR, PHACTR2, PHACTR4, PHC3, PHF14, PHF19, PHF20, PHF21A, PHKB, PHLDA1, PHLPP1, PI15, PI3, PIEZO2, PIGK, PIGL, PIGY, PIK3R1, PIKFYVE, PIP4K2C, PITPNA, PITPNB, PKD2, PKN2, PKNOX1, PLA1A, PLA2G5, PLAG1, PLAT, PLAU, PLCB4, PLCG2, PLEKHA2, PLEKHA5, PLEKHA8, PLEKHM3, PLIN1, PLPBP, PLPPR4, PLPPR5, PLXNC1, PMAIP1, PMEPA1, PNPO, POLD3, POLH, POLR1A, POLR2F, POMP, POP1, POT1, POU6F1, PPARGC1A, PPL, PPM1L, PPP1R3A, PPP1R3B, PPP2CA, PPP2CB, PPP2R5D, PPP3R2, PPTC7, PRDM10, PRDM11, PRDM6, PRELID2, PRELID3B, PREPL, PRKAG3, PRKAR2A, PRKCB, PRKCE, PRKG2, PRLR, PRND, PROSER2, PRPF40A, PRR23B, PRRC2C, PRTG, PSD3, PSME3, PTBP3, PTGER3, PTGES3L, PTGFR, PTP4A1, PTPRD, PURG, PXT1, PYURF, QSOX2, RAB12, RAB14, RAB15, RAB22A, RAB30, RAB33B, RAB3IP, RAB7B, RAB9A, RAD50, RAN, RAP2B, RAPGEF4, RASEF, RASGEF1B, RBAK, RBM14, RBM25, RBM8A, RBMS2, RBMXL1, RC3H1, RC3H2, RCHY1, RCOR3, RDH10, RDH12, RDX, RFX7, RFXAP, RGS20, RGS4, RGS6, RGS7, RHOBTB1, RHOJ, RIC3, RIC8B, RIMKLB, RITA1, RMP64, RND3, RNF103-CHMP3, RNF125, RNF138, RNF157, RNF170, RNF182, RNF19A, RNF24, RNF34, RNGTT, RPGR, RPL7L1, RPS6KC1, RRP15, RSPO2, RSPRY1, RSRC2, RTF2, RTL4, RXFP2, RXRA, SACK1B, SALL3, SAMD12, SAMD13, SAP30L, SATB1, SBF2, SCAI, SCAND3, SCEL, SCML4, SCN7A, SCN8A, SCNM1, SEC14L1, SEC23IP, SEC62, SECISBP2L, SEL1L3, SELENOI, SERF1B, SERINC3, SERPINA10, SERTAD2, SESN3, SETD1B, SETD5, SETX, SFMBT1, SFRP1, SFXN5, SH3BP2, SH3BP5, SH3PXD2A, SH3TC2, SHISA5, SHISA6, SHISA7, SHROOM3, SIAH1, SIGLECL1, SIN3A, SIX2, SKIL, SLAIN2, SLAMF6, SLC12A6, SLC13A1, SLC13A3, SLC18A2, SLC24A2, SLC25A14, SLC2A1, SLC2A14, SLC30A4, SLC30A6, SLC31A1, SLC35D1, SLC35E2B, SLC35H1, SLC38A1, SLC38A7, SLC39A9, SLC40A1, SLC44A1, SLC46A3, SLC4A7, SLC5A3, SLC5A7, SLC6A12, SLC7A14, SLC7A6, SLC8A3, SLC9A1, SMAD2, SMARCD1, SMLR1, SNCA, SNED1, SNTB1, SNX11, SNX27, SON, SORBS1, SORCS1, SORL1, SORT1, SOX13, SOX14, SOX21, SP3, SPAG9, SPATA12, SPC24, SPCS2, SPIN4, SPINT3, SPTBN2, SRCIN1, SREBF1, SRGAP3, SRSF4, SRSF8, SSMEM1, SSTR1, ST3GAL1, ST6GALNAC5, ST7, ST7L, STAC, STK33, STON1, STPG4, STRN, STX10, STX6, STXBP5L, SULF1, SUMF1, SYAP1, SYK, SYN2, SYNDIG1L, SYNGR1, SYNJ1, SYNJ2, SYNPO2, SYPL2, SYT15, SYT2, SYT7, SZRD1, TANC1, TARDBP, TBC1D20, TBC1D23, TBC1D24, TBC1D5, TBPL1, TBX18, TC2N, TCF12, TCF4, TCF7, TCIM, TDRKH, TEAD1, TECPR1, TENT4B, TENT5C, TESPA1, TET1, TET2, TEX15, TFF3, THAP2, THRB, THSD4, TIFA, TIGAR, TIGIT, TIPE3, TJP1, TM4SF18, TMA7, TMBIM6, TMEM106B, TMEM130, TMEM135, TMEM18, TMEM182, TMEM221, TMEM231, TMEM272, TMEM70, TMEM74, TMEM87B, TMOD2, TMX4, TNFRSF19, TNFSF8, TNIK, TNRC6B, TOX2, TP53INP1, TP63, TPD52L1, TPRA1, TRABD2B, TRAF3IP2, TRAPPC11, TRAPPC6B, TREML2, TRIM16, TRIM32, TRIM4, TRIM9, TRPC4, TRPS1, TRPV1, TSPYL5, TTC14, TTC34, TTLL6, TUBB1, TUBB6, TXK, TXNDC8, TXNL4B, TYSND1, TYW2, UBASH3B, UBE2A, UBE2G1, UBE2H, UBE3C, UBE4A, UBFD1, UBL3, UNC119B, UNC45B, UNC5A, UNC5D, UQCC1, UQCR11, URM1, UROS, USP40, USP47, USP8, UTP14C, UVRAG, VDAC3, VGLL4, VIPR1, VOPP1, VPS33A, VSTM2A, WAC, WARS1, WASF1, WASF3, WDCP, WDR20, WDR7, WNT5B, XPC, XPR1, XRN1, YAP1, YIPF5, YOD1, YWHAH, ZBED8L, ZBTB10, ZBTB37, ZBTB44, ZC3H12B, ZC3H6, ZCCHC14, ZCCHC3, ZDHHC20, ZDHHC23, ZFP14, ZFYVE26, ZFYVE27, ZHX3, ZMAT3, ZMYM2, ZNF180, ZNF202, ZNF214, ZNF24, ZNF248, ZNF264, ZNF275, ZNF287, ZNF3, ZNF385B, ZNF429, ZNF451, ZNF484, ZNF514, ZNF529, ZNF548, ZNF576, ZNF592, ZNF621, ZNF623, ZNF639, ZNF648, ZNF654, ZNF696, ZNF704, ZNF706, ZNF713, ZNF764, ZNF770, ZNF772, ZNF773, ZNF780B, ZNF805, ZNF81, ZNF827, ZNF844, ZNF845, ZNRF3, ZPBP2, ZSCAN12, ZSWIM6
Column: iovs-62-7-24_s002.xlsx-miR-143-genesymbol
Caption: suggested 7129 genes with potential binding sites in their mRNA for these seven miRNAs (**Supplemental File 2**)  Supplement 2

Paper: PMC8237107 (part 1 of 6)
